Source: Rummagene, which extracts columns of genes from supplementary tables. Genes are given as human symbols even where the study used another organism, and not in the table's order.

Genes (14): JAKMIP3, CUTA, CHCHD3, SGPP2, ZEB2, GJA3, ASPA, LRIG1, ZRSR2, ELOVL2, SNX29, PNLDC1, NOSTRIN, CAVIN3
Column: 401_2017_1713_MOESM1_ESM.docx-1-Gene
Caption: Supplementary material 1 (DOCX 36 kb)

Genes (15): TLCD5, PCDH8, KLRB1, JAML, ORAI1, RAB37, SEMA7A, APOBEC3H, KCNMA1, CNP, RIN3, ACOT7, EPHB2, RBM38, ZBTB12
Column: 401_2017_1713_MOESM1_ESM.docx-2-Gene
Caption: Supplementary material 1 (DOCX 36 kb)

Paper: PMC5508035
